Paper: PMC4725591
Source: Rummagene, which extracts columns of genes from supplementary tables. Genes are given as human symbols even where the study used another organism, and not in the table's order.

Column: v1.xml-Table_2-Deleted_gene
Genes (7): BMP3, BMP5, BMP6, BMP7, BMPR1A, BMPR1B, GDF11
